Paper: PMC13558483
Source: Rummagene, which extracts columns of genes from supplementary tables. Genes are given as human symbols even where the study used another organism, and not in the table's order.

Column: 13555_2026_1834_MOESM1_ESM.pdf-2-S15
Genes (6): RPS16, RPS17, RPS18, RPS19, RPS20, RPS21

Column: 13555_2026_1834_MOESM1_ESM.pdf-3-S22
Genes (9): FAU, HTR1E, RPS23, RPS24, RPS25, RPS26, RPS27, RPS28, RPS29
